Paper: PMC9855337
Source: Rummagene, which extracts columns of genes from supplementary tables. Genes are given as human symbols even where the study used another organism, and not in the table's order.

Column: biomedicines-11-00227.nxml--Cytokines
Caption: dominant secretion from both cell lines, which demonstrated significant difference compared to untreated cells (**Table 3**)  Statistical analysis of effect of DENV NS1 HuMAbs to both DENV NS1 and ZIKV NS1-mediated inflammatory cytokines secretion in vitro compared to untreated cellsDENVIL-1βIL-1raIL-2IL-4IL-5IL-6IL-7IL-8IL-9IL-10IL-12IL-13IL-15IL-17EotaxinFGF-βG-CSFGM-CSFIFN-γIP-10MCP-1MIP-1αPDGFMIP-1βRANTESTNF-αVEGF
Genes (15): IL13, VEGFA, IL4, IL17A, IL9, IL5, IL1RN, CXCL10, IL6, CCL2, IL10, IL15, CCL5, IL2, IL7
